Paper: PMC12669023
Source: Rummagene, which extracts columns of genes from supplementary tables. Genes are given as human symbols even where the study used another organism, and not in the table's order.

Column: 41564_2025_2187_MOESM9_ESM.xlsx-Fig_1a-Unnamed_4
Genes (7): MPO, CHI3L1, CCL11, CCL3, AHSG, CCL5, PTX3
